Source: Rummagene, which extracts columns of genes from supplementary tables. Genes are given as human symbols even where the study used another organism, and not in the table's order.

Genes (5): AKT1 JUN TNF TCEAL1 PLAU
Column: ECAM2013-685159.pdf-2-Gene

Genes (5): S100A4 TNF ANGPT1 THBS1 PLAU
Column: ECAM2013-685159.pdf-12-IL-8

Paper: PMC3860155
